Paper: PMC6993496
Gene lists read by software from the paper's tables and supplementary files (Rummagene). Names were converted to human gene symbols, whatever the organism studied; row order is not kept.

Column: 12967_2020_Article_2229.nxml--Gene
Caption: cBioProtal data analysis platform, Pearson and Spearman scores are more than 0.3. The top **2**  cBioPortal analysis of the 20 genes most closely related to CDKN3SPC25CDK1CCNB2NDC80DLGAP5CCNB1NCAPGCENPATROAPTPX2KIF4ACDCA3HJURPNUF2KIFC1PTTG1SKA1CDC25CNEK2SKA3
Genes (20): CCNB2 KIF4A CDK1 TPX2 NDC80 SKA1 CENPA CCNB1 SPC25 PTTG1 CDCA3 TROAP NEK2 NCAPG HJURP KIFC1 CDC25C SKA3 DLGAP5 NUF2
